Source: Rummagene, which extracts columns of genes from supplementary tables. Genes are given as human symbols even where the study used another organism, and not in the table's order.

Genes (7): BBS1 DEPDC7 ITGB7 DMXL2 RFC5 SNX19 NYAP2
Column: 13059_2024_3384_MOESM1_ESM.xlsx-S16-Unnamed_8

Paper: PMC11441225
